Paper: PMC10040975
Gene lists read by software from the paper's tables and supplementary files (Rummagene). Names were converted to human gene symbols, whatever the organism studied; row order is not kept.

Column: Table_2.xlsx-Sheet1-Unnamed_1
Caption: DC functions, we collected experimental data from 30 different studies ( Supplemental Data , **Table S2**)  Click here for additional data file
Genes (165): STAT4 ROS1 TLR2 ERN1 IFNL2 RAB15 RELA SIGLEC1 ITGAM PDCD2 SELPLG CCR7 STAT3 SYK TICAM1 NFKB1 MTOR ICOS HLA-DPB1 CD86 HERPUD1 RUNX2 CXCL9 ARG1 FOS TLR8 IFI30 MAP1LC3A BATF3 CD40LG CD226 CXCL11 IL12A CD209 TNFRSF4 IL6R TLR1 ICAM1 PVR TGFB1 TNFSF9 ADAR TYK2 TLR9 MRC1 IL15 TNFRSF14 CCL22 CD70 IRF3 PTPRC SAMHD1 DDIT3 CD84 CLEC10A CD27 IL23A TAP1 IL10 ITGB2 CLEC9A IRF1 NLRP3 CSF2RA HMGB1 MC1R TAP2 IDO1 HLA-DQA1 TRIM21 CLEC4C FLT3 CD80 IL1A CD33 AKT1 NECTIN2 ATF4 BTLA CTSL PDCD1 PYCARD IRF7 TNFSF8 ISG20 HLA-DRB1 SEC61A1 MYD88 MAPK8 CD28 IL4R CD1A IL18 ICOSLG DHX36 TNFSF4 XBP1 CD58 IL3RA CD163 TNFRSF9 EIF2AK3 LAMP3 CD1C JAK2 XCR1 ITGAX HLA-DQB1 IFNGR1 LILRA4 CXCL10 ANXA1 IFNA1 VEGFA IFNG CCL19 MAPK14 NR4A2 SIRPA IFNAR1 PPP1R15A ICAM3 NOTCH1 PTGS2 IL2RG EIF2A CD83 IFNB1 CD3G GZMB SEMA4D TNF IL2RA IL2 IL6 CX3CR1 TNFRSF1A LGALS3 CLEC7A TLR3 CD274 CD247 TLR7 IRF8 ATF6 SPIB CIITA NRP1 IRF5 THBD HEY1 CD40 TNFSF14 IL1RN ITGAL CXCL8 PDCD1LG2 IL12B IL1B CD2 CTLA4 HES1 BST2 BIRC3 TLR4

Column: Table_4.xlsx-Sheet1-Table_S4_Mean_activity_level_of_the_molecules_under_single_and_co-infection_cellular_environment_in_human_dendritic_cells_predictive_model
Caption: pathways analysis”. Using a cut-off p-value of <0.05, we identified 69 enriched pathways ( **Table S4**)  Click here for additional data file
Genes (100): CX3CR1 ITGAM BST2 ERN1 IFNA1 MAP1LC3A CD40 CD70 MAPK14 ATF6 PTPRC CLEC4C CLEC10A MYD88 SEMA4D ICAM1 IL12B NR4A2 HLA-DRB1 NLRP3 TLR1 PPP1R15A CD58 IL10 IL23A NFKB1 THBD IRF7 CD80 BIRC3 CD274 TNFSF14 ITGAL TLR7 CLEC7A ANXA1 CD33 IRF8 IL12A CXCL10 IL18 TNFSF4 CD1C MRC1 SIGLEC1 IL2 IL6 TAP2 HERPUD1 ATF4 IL1B BTLA IL1RN CD83 CD1A RAB15 IFNB1 XBP1 ICOSLG FLT3 HLA-DMA PVR ITGAX TLR8 CCR7 SYK IDO1 LILRA4 ADAR CXCL8 NRP1 XCR1 IFNL2 NECTIN2 PDCD1LG2 SPIB PYCARD CCL19 TNF CD86 DDIT3 GZMB SAMHD1 LAMP3 DHX36 IL3RA MC1R RUNX2 CLEC9A HLA-DQB1 CD209 ISG20 IRF5 IRF1 MTOR ICAM3 RELA IFNAR1 SIRPA HLA-DQA1
